Paper: PMC8050061
Source: Rummagene, which extracts columns of genes from supplementary tables. Genes are given as human symbols even where the study used another organism, and not in the table's order.

Column: 41598_2021_Article_87503.nxml--Unnamed_0
Caption: being TNFRSF17 (P = 6.50 × 10–5), NOSTRIN (P = 1.76 × 10–4) and LRRTM**2**  Genes differentially expressed during a migraine attackGeneCPT1A*FGD2STAB1CARD9SIGLEC1MS4A14VENTXSLC25A20*SLC46A2*RBM25PNNLUC7L3**ETFDH*JMJD1CCNKSR1SRC**SLC17A9GPBAR1UBE2J1HSF4CNTNAP3ADAM17AIFM3PLXND1DDIT4***SH2D2ANR3C2MARVELD1METTL2BMAML2ADAM15RPGR**CD300C
Genes (25): ADAM15, ADAM17, AIFM3, CARD9, CD300C, CNKSR1, CNTNAP3, FGD2, GPBAR1, HSF4, JMJD1C, MAML2, MARVELD1, METTL2B, MS4A14, NR3C2, PLXND1, PNN, RBM25, SH2D2A, SIGLEC1, SLC17A9, STAB1, UBE2J1, VENTX
